Paper: PMC8093204
Gene lists read by software from the paper's tables and supplementary files (Rummagene). Names were converted to human gene symbols, whatever the organism studied; row order is not kept.

Column: 41420_2021_Article_472.nxml--Regulator_histone_modifer
Caption: related to the activation or suppression of osteogenic marker gene expression. Methylation of H3K9, H3K**2**  Histone methylation centric-regulation in osteogenic genes expressionRBP2BCORAsh1lNO66KDM7AKDM4BKDM4AKDM6BCDK1EZH2KDM6ATNFαDLX3
Genes (11): DLX3, CDK1, BCOR, KDM6A, RBP2, KDM4A, KDM6B, RIOX1, KDM4B, KDM7A, EZH2
